Paper: PMC3387810
Gene lists read by software from the paper's tables and supplementary files (Rummagene). Names were converted to human gene symbols, whatever the organism studied; row order is not kept.

Column: v1.xml-Table_1-GENE_ID
Genes (23): LMNA CYBRD1 CNOT12 COL6A3 KRT5 KRT6B PLEC KRT6A PKP1 AHNAK2 SEMA4F FTH1 DSP KRT10 KRT14 VIM KRT1 LIMA1 KRT17 HACD3 POF1B CCDC88A PML
